Paper: PMC10638045
Gene lists read by software from the paper's tables and supplementary files (Rummagene). Names were converted to human gene symbols, whatever the organism studied; row order is not kept.

Column: main.nxml--Gene
Caption: Alu and L1 sequences specifically, were inserted in the coding sequences of 6 genes. **Table 2**  Insertions of class I TEs found on coding sequencesPRAMEF4ANKRD36PRSS23C12orf29BRCA2CHMP4A
Genes (6): ANKRD36, BRCA2, CHMP4A, PRAMEF4, PRSS23, RLIG1
